Paper: PMC5135617
Source: Rummagene, which extracts columns of genes from supplementary tables. Genes are given as human symbols even where the study used another organism, and not in the table's order.

Column: v1.xml-Table_1-GU_cohort
Genes (22): A2M, AFM, APOA2, APOC2, APOL1, CD93, CLU, EFEMP1, FCGBP, FCN3, GPLD1, HABP2, KLKB1, LYZ, MMRN1, PON1, PROZ, PTGDS, SERPINA7, SERPIND1, VASN, VTN

Column: v1.xml-Table_1-TU_cohort
Genes (20): ADIPOQ, APCS, APOC3, B2M, BCHE, CFB, CLEC3B, COMP, CST3, F12, FGB, GC, IGFALS, IGFBP6, JCHAIN, KNG1, LYVE1, TF, TIMP1, VCAM1

Column: v1.xml-Table_1-Unnamed_2
Genes (23): A2M, ADIPOQ, APOA1, C1R, C3, CD44, CFB, CFI, CRP, ECM1, F12, FCGBP, FCN3, FN1, GC, LYVE1, NCAM1, ORM1, PZP, RBP4, SERPINA3, SERPING1, SHBG

Column: v1.xml-Table_1-Unnamed_3
Genes (22): AFP, APOA2, APOA4, APOL1, B2M, BST1, C1QA, CD5L, CD93, CNDP1, F13B, GPLD1, HABP2, IGFBP6, KNG1, LRG1, LUM, SELL, SERPINA4, SOD3, TF, TIMP1

Column: v1.xml-Table_1-Unnamed_4
Genes (23): A2M, ADIPOQ, APOA2, APOL1, C3, CD93, CFB, CRP, F12, FCN3, GC, GPLD1, HABP2, IGFBP6, KNG1, LYVE1, NCAM1, PZP, RBP4, SERPINA4, SERPING1, SOD3, VASN

Column: v1.xml-Table_1-Unnamed_5
Genes (22): APOA1, APOA4, APOC3, B2M, BST1, C4BPA, CD44, CD5L, CFI, CLU, CST3, ECM1, F13B, FCGBP, FN1, ICAM2, MMRN1, PON1, PROZ, TIMP1, VCAM1, VTN

Column: v1.xml-Table_1-Unnamed_6
Genes (23): APCS, APOC1, C3, CFB, CLU, CSF1R, ECM1, EFEMP1, F13B, GPLD1, ICAM2, ITIH4, KNG1, LYVE1, MMRN1, PLG, PROZ, RBP4, SELL, SERPINA4, TNXB, VCAM1, VTN

Column: v1.xml-Table_1-Unnamed_7
Genes (16): ADIPOQ, APOA2, APOC2, APOC3, B2M, BST1, C4BPA, C7, CD93, CFI, CST3, FGG, LUM, PTGDS, SERPIND1, VASN

Column: v1.xml-Table_2-DE_analysis_10
Genes (9): AFM, CLEC3B, CLU, FCGBP, FCN3, LYZ, PTGDS, SERPINA7, VASN

Column: v1.xml-Table_2-DN_analysis_10
Genes (10): A2M, AFP, F12, FCGBP, FCN3, GPLD1, HABP2, IGFBP6, SERPING1, TIMP1

Column: v1.xml-Table_2-INDEED_13
Genes (13): A2M, APOA4, B2M, CLU, CST3, F12, FCGBP, FCN3, IGFBP6, PON1, PROZ, SERPING1, VASN

Column: v1.xml-Table_4-DE_analysis_16
Genes (15): BIRC5, CCNE2, CENPA, CKAP5, E2F7, KIF20A, MYBL2, POLD1, PSMA7, QSOX2, SPC25, TIMELESS, TK1, UBE2C, WDR62

Column: v1.xml-Table_4-DN_analysis_23
Genes (15): ABCB6, BNIP3L, CHMP1A, CSNK1D, DLX2, HMGB3, LRIG1, LYPD6, MASTL, PSMB2, SIK3, STC2, STK32B, VPS4A, ZWINT

Column: v1.xml-Table_4-INDEED_22
Genes (6): GPI, JMJD1C, PLK2, RIPPLY3, SPEF1, TBC1D8

Column: v1.xml-Table_4-Unnamed_3
Genes (15): ABCB6, CCNA2, DLX2, DSN1, LZTFL1, NUP93, PKMYT1, PSMB2, PSMC4, RRM2, SAC3D1, SIK3, TIMELESS, TROAP, ZWINT

Column: v1.xml-Table_4-Unnamed_4
Genes (6): GPI, JMJD1C, MED11, NEIL1, ODF2, RIPPLY3
